Paper: PMC2940816
Source: Rummagene, which extracts columns of genes from supplementary tables. Genes are given as human symbols even where the study used another organism, and not in the table's order.

Column: 1471-2148-10-264-S3.XLS-Sheet1-Unnamed_1
Caption: Kendall's rank correlations between allele frequency and helminth diversity for all SNPs (n = 660,8**3**)  Additional file 3Table S3. SNPs significantly associated with helminth diversity. The table reports all SNPs that withstood Bonferroni correction at the genome-wide level (with alpha = 0.5) and displayed a tau percentile rank higher than the 95th among MAF-matched SNPs, as described in the main text. SNPs are ranked according to the value of τ. If the SNP is located within a genic region (or in the 500 upstream nucleotides) the gene symbol is reported. Alternatively, the gene closest to the SNP and its distance (in bp) are indicated  Click here for file
Genes (766): DPP6, SLC8A1, EDIL3, ZFAND6, XDH, C1orf198, ATF7, CD226, SIPA1L2, SLC44A5, TNIK, KCNQ5, FTO, TYRO3, CAPN9, IL17RD, RAI1, RBBP6, IGSF1, SHLD2, TRAPPC9, ROR2, DOCK4, VAV2, ETS1, TRPC4, POLR3E, AFF4, RIMS1, EGFLAM, NLRP7, STRN, HABP2, EZR, BACH2, RPGRIP1, DNAH3, ANXA13, SYNE1, DPP10, TAL1, TAGLN3, CPEB3, CLSTN2, RICTOR, PCSK6, HK1, ANXA4, LRP1B, FYN, RCL1, ZNF517, ADAMTS5, COL24A1, EFCAB12, MYO16, CALD1, CPNE4, TAF1A, TOP1, SNAP25, FARP1, MTHFD1L, LDB2, KCNIP4, ATP2B2, HMGN3, CPA6, PRMT3, PTPRK, LAMA2, B4GALNT3, PRKG1, VPS13B, PDZD2, SLC17A8, PKHD1L1, NEK11, RNF150, PDILT, CASP3, DHODH, TLE1, HERC4, TAFA1, LRRC36, WWC1, IL1RAPL1, FGF14, TXN2, NMBR, ZMAT4, FRMD4A, YTHDF3, ESRRG, SUCLG1, UMOD, DIS3L2, FBXL13, SLC9B1, PTPRE, NRG3, EIF2AK4, RETNLB, NDUFAF7, DRC4, ZNF485, DLC1, SMG1, TLCD4, SLC6A20, TNFRSF11A, PLA2G4A, BABAM2, SV2C, TMTC1, TBX15, NCAM1, MORC1, ITGAM, MAP1A, SLC7A6, LZTFL1, PER3, SHANK2, MICU3, CD28, PLCB1, GUCY1A2, SYT13, IL19, VWC2, GUCA1C, CDKAL1, ELOVL6, UGT2B11, GNAQ, MAPK13, IRAG1, TOB2, SORCS1, DZIP3, ADGRG6, TGFBR3, FER1L6, ENPP6, PXDN, SLC4A1, EBF2, CTNND2, PROM1, SLIT2, CDH13, PLCH2, NIN, CNTNAP5, PLA2G4B, PRDM10, RMDN2, FAF1, SEPTIN9, GABBR2, DLGAP3, GBE1, TFPI, MGST1, CEP170B, SIGLEC5, UTS2B, NR1H4, JAKMIP1, ARMC7, AGAP1, OSBPL3, ADAM17, SCLY, NIPAL2, TMED2, IL10, KCNB2, GBA1, SLC8A3, DSC3, SEMA3A, CAMKMT, AGBL4, PSD4, DNAH11, HTRA1, BDNF, ZNF555, GFRA1, GLB1L3, SLC6A5, CLTCL1, MCPH1, DEFB125, DPYSL2, SLC7A5, RBKS, CHODL, ST6GAL1, NCKAP1L, SLCO5A1, CSF2RB, RASGRF2, NTNG1, ANKMY2, DAB1, DNM2, BCR, BPIFB4, STK10, LRRK2, MSH4, KNL1, TIGAR, MYO18A, SIPA1L3, EMC8, SPAST, ITGAL, UBAP2L, TMC4, PRPSAP2, DOK6, TAFA4, PARD3B, TSPAN18, TBX18, PCCA, HERC1, RNF10, UNC5C, DOCK2, NEGR1, SPSB1, CA10, SYK, ANKS1B, FGF12, IQGAP2, COBL, LIPC, ITPRIPL1, VIT, PFKFB2, SLC35F2, SLC39A8, ADGRL2, CLMN, SNTB1, TENM2, PTK2B, CALN1, ACTL8, RADX, USH2A, DRC3, DBNDD1, LIPG, NELL1, FHIT, CFAP54, SCARA5, NCKAP5, AKAP7, NEIL2, KIAA1217, AJAP1, CLUL1, MEPE, GDF10, RBBP7, ASTE1, SMYD3, SULF1, CDH8, ADAM18, NCAPG, HECW1, INO80, PDGFD, CDH23, RNF103, MEIS1, ARHGAP25, SFMBT2, PACSIN2, BST1, GRIK2, ASAP2, COMMD5, ETNPPL, FGD2, DNAH7, DTNB, LPIN3, ANK3, BCAT1, DZANK1, CD2AP, TRPC6, CCND2, CADM1, NBEA, TSPAN8, SSBP2, CACNB2, COX4I1, GPR149, PSTPIP2, TBC1D14, TAMM41, MACROD2, ENOX1, DLG2, SYNE2, C1QTNF7, MREG, ALK, EML4, SRD5A1, HSD17B4, CES5A, EFNA5, WDR27, MMP16, EPB41L2, CLYBL, TBC1D5, LOXL2, SPTB, NAV2, CENATAC, OR1L8, PRLR, LHFPL2, PTGR1, CNTN4, ALDH9A1, NKAIN3, GABRA4, ITGBL1, FARS2, EDAR, RGS6, GALNT17, TSPAN15, SP100, TBC1D1, PLXDC2, NXPH1, JAZF1, KL, DGKH, CREB5, MAP3K20, GATA4, OCEL1, ASIC2, ARL6IP1, HUNK, RNF220, CFAP61, SLC39A11, HIPK2, USP6NL, PNPLA1, LRP2, ABHD2, ATP8B1, TEX29, ITGAX, RORB, EYA4, PCDH15, TCFL5, CMPK1, NCAPD2, TACC1, MBTPS1, INCENP, GRIA1, PDE6A, CTIF, CLK4, CACNA1I, TRPM1, RGS12, PPP2R2A, TTLL1, NAP1L1, DTWD2, CACNA2D3, COTL1, EDA, TXNRD1, PLAA, ODF2L, DMXL1, LEPR, KIAA0232, PTPRT, TOX2, CPEB2, KCND2, RBFOX1, SYT2, TMEM244, GRIP1, GALNT12, CDH11, SCGN, TTLL9, DYM, MYT1, FGD5, ESR2, CYYR1, MCU, RIN2, MGAM, FBXO32, ZIM3, CEP55, RPS25, ANK2, MCF2L2, RNASEH2B, LAMP5, TMEM260, SATB2, LACTB, MN1, OTOP1, KIAA0319L, MYT1L, ADAM15, ART3, RERE, CUX1, CAMK2A, CDK17, UNC13C, TBK1, ATXN1, ABCC11, SCD5, DLEC1, THSD4, GALNS, MTCL3, NFIB, NCAPH, HOMER2, CSF1R, COL1A2, SLC2A14, BTBD1, ITPR1, ADARB2, ZNF804B, SLC35F3, COL26A1, RSPO2, UTRN, PHF21A, PLEKHH2, ATP6V1C2, LGR5, MAP4K5, ITGA8, CPLX2, TMEM132D, TRPM3, POLR1E, HAO1, KALRN, FAM163A, SLC7A1, COLEC12, OR51A7, CAMTA1, FLI1, NRCAM, BRSK1, AHRR, TMEM268, AKR1C1, RYR1, KIF3B, ARK2C, SH3PXD2A, PRDM16, MICU1, TMTC4, PHF11, MDN1, DRG2, PAK5, ATP2C1, GPC5, DGKB, GLRA3, PARP12, METAP1, PDE1C, MTMR7, GTPBP10, SMTN, CTSH, DGKI, CD274, ARHGAP35, RAB6B, PTPRG, ZSCAN5A, SLC16A9, GPR108, MMP20, PATJ, ACO2, NRP1, FAM135B, ARID3A, GRM7, CDK20, ABCA4, KIF3A, MBOAT2, ITGA9, FAM107B, AFF2, KCNMA1, PITPNC1, PTPRD, SH3TC2, CDC14B, BMPR1B, SYN3, TEAD4, TMEM64, GABRB3, GPR158, MEIG1, THADA, IGF2BP2, DEPTOR, VTA1, LIMS1, PSD3, IL4, POSTN, PHLDB2, SULT1C3, ITGAV, ERC2, ABTB3, PIP4K2A, KCNQ1, RAB31, CTNNA2, EHD4, SPRED1, ST3GAL4, LONRF2, NENF, RSRC1, CHRNA7, FAAH, SDK1, MCTP1, CD86, CLCA2, SNX10, FYCO1, TLL1, ATP10D, CIITA, SLC45A1, NRXN1, CTTNBP2, COL23A1, EXOC4, STARD13, FLNB, BCL11A, PRR16, ST8SIA2, RASSF2, TOPBP1, GPC6, CD36, SULT2B1, UROC1, GLIS1, PTPRM, SEMA6A, STAU2, FREM1, HTATIP2, POU6F2, PNMA5, TTYH2, GRIP2, DNM3, SNX7, GUCY1B1, DMD, TSPAN9, DACH1, ARHGEF26, KLK5, MGST3, CELA2B, ABCA13, LDLRAD3, STOML3, RARG, LRRC4C, TOX, TNFSF11, FHOD3, ADCY2, UPK1A, ZC3H11A, ELP3, NTF3, RTN4IP1, NRG1, OTUD7A, GTF2IRD1, MAP3K13, SLC6A15, PDE3A, GABARAPL2, SLC30A6, RYR3, ITGB8, PCYT1A, ACTR2, SPAG16, TPK1, NPHP4, PPARGC1B, GGH, RAD51B, CTNNA3, TMEM132B, CACNA1G, MAPKBP1, COL4A2, C3, PI3, LCORL, HHAT, CBS, NRAP, DSCAM, LSAMP, GIMAP7, CSMD1, TOM1L2, RBMS3, NOTCH1, COL4A1, AUTS2, BMERB1, SNX24, SPIC, CNTNAP2, LPP, ZNF83, AHSA1, ADGRV1, CTTN, CCDC92, PAX3, TRAK2, MGA, TACR2, HECW2, NMT1, ZBTB17, LHFPL6, RFTN1, ITPR2, WWTR1, BICD1, YY1AP1, ATP8A2, WWOX, PCM1, CEP112, ZNF326, NUB1, EFNA3, CRTAC1, TEAD1, SLIT3, SLC20A1, PFKP, PKLR, ARSB, SVEP1, USP48, ZBTB14, CNTN5, SCARB1, NOL10, NIBAN3, CDK14, ONECUT2, UBE2U, ZBP1, MYO3B, VPS50, MAP6D1, PRELID3A, ADH6, SLC14A2, RAD18, RGS10, TEKT5, TAOK1, SEC16B, PRKN, BCL11B, PRICKLE2, SLC34A2, HS3ST4, SPATA7, IFT122, RARRES1, TRRAP, IL2RB, FUT2, ARHGAP15, NALCN, SYNPR, UBASH3B, RIC8B, RAB11FIP2, RYR2, CAMK2D, YWHAQ, CCBE1, OXSR1, CADPS, LTN1, CHST9, CHST11, TP53BP1, CYRIA, HEMK2, AGTR1, MLIP, ATP10A, GALNT18, RELA, CDK15, TARBP1, SRGAP3, FRMD5, TSPAN11

Column: 1471-2148-10-264-S3.XLS-Sheet1-Unnamed_2
Genes (1733): CHD6, WWOX, GHITM, MAN2A1, HS3ST3B1, SOX5, CELF2, TEAD1, RAMAC, PREPL, WWC1, NOL11, ZP4, TAS2R40, FYB1, ARL6IP1, SRD5A2, LATS2, JRKL, MEMO1, FGFBP1, EOMES, ARRDC3, NECTIN3, AQP1, CD86, TBC1D14, RBBP7, NEFL, TMEM263, DNAH10, CRADD, SLC7A11, FZD10, CPE, CD83, CEP162, SPANXN1, OR51G2, FAT4, SCO1, KIZ, FAM111A, LHX8, LCORL, KIF16B, DEFB1, DISC1, XPNPEP1, RPA3, DAOA, ATP2B2, TRPM6, PALMD, CEP120, PACC1, SH2D4A, ACTL7B, OR1S2, ZEB2, SCN7A, OTUD7A, UBXN10, MICU3, MYO16, PLCL2, CNTNAP5, MYH14, FBXL22, GRIA1, DACH1, MYPN, GOT2, MYOZ2, ZPBP, GPBP1, ITGB1, EDAR, IGFBP3, LYPD1, GRIK3, SEMA3D, GCH1, SPAST, PGM2, SLC45A4, TPK1, SELENOM, DDHD1, ASXL2, TMEM95, HCN3, KYNU, RPS15A, NT5C1B, MYCN, SH3GL2, THUMPD2, MAP1A, THNSL1, PDRG1, ZNF354B, MMP7, SESN3, PDZK1IP1, LRRC75A, CNMD, TRHR, THOC1, SLC2A13, F2RL2, FOXO1, SMOC1, ZMAT3, TTC12, KRTAP5-6, HS3ST3A1, NRAP, ISX, PECR, ENTHD1, EOGT, ZNF641, CPEB2, RDH14, SMG1, GCFC2, GLB1L2, CLIP4, ANKS6, ARID5B, NOVA1, TXNDC2, SLC41A2, FBXW11, NREP, RARS1, PAPOLG, AVEN, BMPR1B, NUP54, KRT20, MYO18B, PSMD6, ADAMTS16, RAB11FIP2, FOXB1, ZNF32, ANKRD28, TYRP1, HEATR5B, CACNG8, CCDC172, SLC10A2, MNDA, RAP1B, ZFX, ENTPD4, EBF3, DDAH1, POU3F3, DHX36, PELI2, SOST, AKR1E2, BACE2, HELB, TUSC1, ITGB1BP1, RANBP6, COMMD10, SYNPR, COL25A1, CHCHD5, PEBP4, DAP3, ZNF326, ZNF521, NDUFS7, ICA1, LRIG1, TRIML1, DMTF1, RAD51, FUNDC1, HK1, DHFR, CCNI2, CCR9, CYRIA, ABLIM1, CDKN1C, GULP1, GRPR, PLCB1, CEP126, SNAI2, XIRP2, ADH4, VAMP3, AGPAT4, SIGLEC14, CDKN2C, KCNQ5, HACE1, TACR3, GLUD1, AK3, PARP1, PBX1, TMEM182, FSTL5, MAF, PHIP, MAGEA1, CPSF2, MYT1L, SLC15A4, ELK3, ARSI, RELL1, DPF3, OGFRL1, EXOC4, CBLN4, HEPACAM2, CNRIP1, SHANK2, TMPRSS2, CIP2A, SSR2, ZNF768, TERF2IP, GATA3, TRAPPC4, TMEM130, ASTE1, TEAD4, NCAPG, PHYKPL, GUCA1C, SYTL3, TXLNG, SLC22A23, DCAF16, RGS3, ZNF554, CLCA1, CTTNBP2, SLC2A3, NSUN4, NPY2R, TAFA4, LGALS12, FSHB, PITPNB, B3GNT5, SLC46A1, ZDHHC20, MBD4, MCTP2, CALM1, CNTN5, CMPK2, IMMP2L, KCNRG, KRT4, NEK11, TACR2, VPS13B, SPAG6, OR52B6, ZNF675, ARRDC4, SGK1, IGSF11, DENND6A, SLMAP, TBX18, DSCC1, MTBP, CDH17, LMO7, QRSL1, NR2F2, SLC13A2, DHRS9, PHF5A, AXIN2, RERE, TMCO5A, DIPK2A, ZFP36L1, KIR3DL3, C1orf198, TTLL1, NPHP4, CEP97, DMRTA2, CDCA7L, EFHD1, B3GNT2, SMIM21, NPAS3, GSG1L, ESRRG, BRPF3, GNA14, SLC16A5, CHMP6, SUDS3, YPEL2, SAMD12, SETD3, CYCS, PGLS, SEMA3E, FAM170A, CFAP90, STOX2, PPP2R3A, LTAP1, MTUS2, HSBP1, CHCHD4, MC4R, ATL2, LRRTM1, GLUD2, SLC7A5, PRPF18, FAH, EFNA5, GALR1, ZNF280B, SPTSSA, UGCG, IL1RN, SYNE3, NPPA, EMILIN3, GPR176, NTRK3, COMMD9, PTPRU, NAP1L1, SACM1L, KCNN3, RBMS3, ANKRD10, MLIP, HAAO, KIAA1614, STXBP5, CNTNAP4, ADGRL4, FAM53A, MEX3B, PFKP, ATP11B, QKI, NMBR, LRGUK, TPRG1, CLINT1, BHLHE40, PIEZO2, EFNA1, GPR107, PDCD6, TAFA1, ZNF717, KCNA2, CDH13, SEC11C, LEAP2, IL36G, EVX1, NR2C2, SPRR4, ARNT2, SLITRK1, SYNE2, CCDC6, GUCY1A1, MGST3, USH1C, KCNK10, CLDN16, LMCD1, RGS6, SIRT2, STX16, PARVA, SUCLG1, TIPARP, B3GALT5, NPS, TBK1, CABCOCO1, ODAM, DNASE1L3, PHLDA1, FOXE1, TTC14, TARBP1, SLC6A6, POSTN, TMEM64, ACBD3, ARHGEF10L, IKZF1, ERRFI1, SLF1, KCNF1, ALDH9A1, SNX16, ABHD10, MIA3, CDH4, ITGBL1, RANBP3L, IL13, SEMG1, CLSPN, ATPAF2, FLNB, ADRA1A, CHRNA2, DSEL, GLRA3, ETV1, RAP2A, ARMS2, OVCH1, MCU, PELO, DCAF4L2, SLN, ADCYAP1R1, SLC3A1, EDEM2, GAS2L3, HAPLN1, TCL1A, IQGAP2, EPHA5, PTGER2, HSPB1, HEMK2, QDPR, NSUN2, GAPDH, PLCG1, TOX3, ZIM2, TRPM5, ITGAM, LSAMP, ITIH5, TBC1D22A, UTP20, TRAM1L1, USP38, TMEM74, MYO15A, F13A1, PLXNA4, DPM3, ALDH8A1, LACTB, MAPK14, EBF1, HAO1, TTLL7, ACP3, CRBN, CCDC68, KALRN, AGR3, DOCK1, ANGPTL5, C4BPB, AKAP7, RPS12, LRP12, HTATIP2, COG6, PITRM1, SNX7, MSGN1, PSMD7, TPM3, BASP1, NSMCE3, INSL5, COL15A1, TAC4, TAFA2, PLCL1, CDH11, OIT3, CCDC150, SPIRE1, NKX3-1, PSAP, COTL1, PCDH20, TMEM132B, FLRT2, C1orf174, MOCOS, CD28, ASIC5, PTEN, RPS25, NSMAF, FBXO15, DSC3, CWF19L2, EIF3E, RPUSD4, ZNF438, SEPHS1, RAB20, NCAM2, NCF4, CALHM6, DNAJC12, LYRM4, FANCL, RWDD3, NTAQ1, VAV3, MLLT3, DDI1, EDA, BMP7, PCSK5, TENM1, TLE3, C4orf33, FLI1, ADAMTS1, MKI67, OR51B5, FECH, ARL1, KLK6, XPOT, USP6NL, ZNF239, PJA2, SHISA2, EPB41L2, OR13C8, LRP6, NR2F6, ANTXR2, GAP43, PRDM2, DPY30, EFNA4, EGF, FOXD2, SEMA3A, FJX1, RAMP3, MYL10, CPLX2, CNTN3, GIPC2, PDZRN3, TIGAR, TRPA1, NCAPH, SH2B2, KCTD8, PPDPFL, SPATA31E1, NEIL2, TOMM20, IFT74, BMP2, PHF14, VPS37A, HSPB8, DRC11, OXNAD1, EZR, PROSER1, HSPBP1, TXNL1, IRS1, ROBO3, TMEM38B, C15orf40, TRIM29, CBX3, BSND, TDRD3, CRNKL1, DBNDD1, CA10, ACTR2, CITED2, ROR1, MRGPRX3, MN1, POU3F1, CREB3L2, SPATA12, SOX11, PPARGC1B, P2RX2, HGFAC, CEMIP, CREG2, COL23A1, GRIN3A, DCD, SGCG, ABCC4, ITPRIPL1, MTMR10, TMCC3, SAG, RAB10, DCAF8L1, SV2C, GRM7, KCTD3, NPPC, FASLG, RPL8, FBXL17, UGT2B28, PAXIP1, KIAA0408, GNRHR, ASB17, LEPROT, EMC8, HP, HECW1, GPR158, C9orf72, C1orf216, CTNND2, CACNB2, SMIM12, MXRA5, SH3TC2, SPATA9, GALNT12, EDIL3, HHLA2, BZW2, XYLT1, NPFFR1, RBM7, LILRB4, ZKSCAN2, PRL, WIPI2, TCIM, TSPAN15, METTL13, NRG1, TMPRSS13, CALN1, PBK, ITM2A, ZNF701, DAPK2, FAM135B, STK17B, ZDHHC21, TCF21, SORCS3, DYRK2, ARHGAP12, PRSS1, CRIM1, SYNPO2, KISS1R, TTPA, TTC32, PDHA2, NINJ2, ERAP1, DUSP10, SNX10, RAB36, NRP2, HABP2, VRK1, SCN3B, KCNS3, ARHGAP42, GTSF1, RNASET2, ASB1, KIF26B, LMAN1, BPIFB3, WDR76, CFAP144, TRIM42, RAPGEF4, R3HCC1L, LONP2, SLC4A1, CNN3, HERC1, DICER1, ATP8B1, MORF4L1, CD226, RMI2, TMEM170B, CD180, PGR, KLK5, CCDC122, OBI1, MCPH1, ADCK1, TGFBR3, CA5A, SYT6, GDF6, PABPC4L, ARFGEF3, NRG3, PDCD4, MEX3D, LRCH1, HTR7, SPDL1, PRODH, SLC6A15, ALCAM, CLVS1, C1QTNF7, NRCAM, PERP, OPCML, CYP26A1, CRTAM, PCMTD2, CDKN2B, PLCE1, ADGRB3, C18orf54, SPRED2, TBC1D2, JMJD7, RFPL4B, ID4, CEP15, LRRC4C, FLACC1, KIF5B, CALCOCO1, TMEM128, MYC, CBLL2, ZNF804B, PPP2R2A, DAPK1, PANK4, SCGB1D1, RASSF2, ETNK1, SARDH, SYNE1, PDGFRB, SNAP25, BMP10, TSPAN19, KIAA0232, ACOT12, NXPH2, FGF23, UBASH3B, RWDD4, DIPK2B, API5, MMS22L, NFRKB, SREBF1, EHD4, DMRTA1, LRRTM4, CHRNA1, C21orf91, CALCRL, MBL2, CCDC138, AMY1A, ABCB5, ITGAX, DPYSL2, OSTN, YAE1, ATG4C, SPTLC1, FEZF2, BARHL1, SUMF1, TMEM17, DZIP3, CYP1B1, SPACA3, GPR143, EMP2, P3H2, BOD1, MAPK13, PLA2G4B, COL22A1, RD3, CER1, DOCK10, RCBTB1, GDF2, COL12A1, FGD4, GALNT10, NEUROD6, DEXI, OR51S1, RIC8B, ADAM2, SH2D4B, EGFL7, KIF3B, CCND1, IFNLR1, GNPDA2, TAS2R41, ACO1, PLXNA1, RPRML, RWDD2B, RBKS, BANK1, SOX4, TMEM41A, TRPM3, COX7A2L, ANK2, SACK1B, RYR3, BST1, GLRA1, GLRX, KRTAP5-4, CAAP1, ASPH, PKN2, NR2F1, UBE2W, TSPAN12, HDX, NT5M, CBFA2T3, SLC15A1, SMOX, GMPR, TIGD2, TMTC1, ADAM17, METTL4, ENTREP3, ETS2, CHRAC1, TSLIG3A, CSTF2T, UBE3A, PLD4, ATOSA, EPHA8, NOX3, SULT1C3, LARP7, MITF, TSHZ2, WDR86, SMURF1, PAMR1, FARS2, DIS3L2, FMR1, MAPKBP1, UBTD2, TYRO3, AKAP11, BABAM2, LARGE2, SSTR2, LSM8, MSH3, KIF13B, PREP, CNTN4, AGXT2, ADGRF4, ASIC2, COL4A2, GYPC, DTL, TIAL1, GBE1, COX7B2, CUL1, LRRC17, SLCO1C1, ALKBH3, TLR4, PGCKA1, ATP1B1, SFRP1, MEIS1, TAPT1, RELA, TXNDC8, PLXNA2, PRDM11, UQCRB, ST6GAL1, PLGRKT, BTBD3, SFMBT2, SDAD1, DLEU7, DSG1, FOXF1, ARFGEF1, IAH1, PARVG, EMX2, GOLGA7B, ADRA1D, TACC1, HERPUD2, CDK6, AJAP1, AQP9, TBXAS1, CD200R1L, BCL2, VPS41, EPHA4, GPR55, IL38, ACVR2A, L1TD1, RGMA, RPGRIP1L, GGACT, ABRA, GIMAP8, PROX1, POLR3F, ZXDC, HSDL1, VTA1, SPANXN3, GFM1, REG3G, NEDD1, KIAA1217, PWP1, RARRES1, SAMD7, LENG1, LZTS1, PCDH15, ANGPT2, PROKR2, KCNC2, ZDHHC19, FGF14, FOXD3, PDCD6IP, PPP1R17, IL10RA, SLC39A8, CLDN12, ARHGAP18, AGT, SPATA6, CCL20, CRYGS, TBC1D32, PAX7, UBR3, CASD1, UPP1, PITX2, FARP1, KCNJ2, DPPA4, DAP, DMXL1, LAMA2, EDRF1, HNRNPA3, DIAPH2, PCCA, MZT1, GSTK1, NLRP3, KHDRBS3, KDM4C, RAB12, ARMC3, CIMAP3, SIPA1, LRRC1, ATP6V1G1, CLCA2, AGTR1, TNFSF14, SPHKAP, SPTLC3, ARHGEF7, CAND1, MAT2B, DCLRE1C, PLA2G4A, TNKS, LYRM2, BCL11A, PSMD12, TAFA5, NT5E, KCTD19, AUTS2, QTRT1, ZNF91, SLC5A10, MYBPC1, KCNB2, TRIP10, CFAP20DC, HAS2, CRMP1, LMO3, ENY2, TSLIG3B, HNRNPC, IRF8, NAF1, MPHOSPH6, SLC16A2, CALD1, FGFBP2, CTLA4, CPS1, CXCR4, MOCS1, KCNH1, TNFAIP8, FBXL7, RXFP2, TGFBR2, CNGB3, SLC34A2, CYP7B1, BRDT, FGF20, CDK17, USP48, RALYL, INHBA, RFPL3, CIROZ, ZNF536, NELL1, OR6B1, TSPAN32, FZD1, MYO18A, KLF9, CDC42EP3, SPTSSB, UTP18, RBBP6, RPS23, CEP170, STIL, TFRC, PLCD3, UBTF, MTRR, APP, PDE6A, CELF4, SOCS6, BIK, RIMS1, STARD13, KLHL36, GCC2, CFTR, MAGEC2, ADAM10, RSPH14, DAZL, IRS2, PTPN12, LRRC3B, EFNB2, EEF2K, SEZ6L, FDFT1, SLC28A3, VGLL4, ZMAT4, ASCC3, LTBP1, SPOCK3, TPSD1, ZBTB14, EBAG9, IKZF2, NPY1R, DDX55, WDR72, DMRTB1, GRB2, KIT, FBXO31, SHOX2, KIDINS220, CES5A, KRT23, DNAH5, FAM114A2, KCNQ1, RASGRP4, TBC1D9, WNT7A, VPS50, PTPRK, ROBO1, GMCL1, SRGAP3, MAP4K3, CLDN1, MB21D2, C2CD4B, IRAK1BP1, ST8SIA6, APCS, SLC6A5, CHAC1, STX11, FAM209B, KIAA1549, EXOC3L2, GPR85, MAP1LC3B2, MARCHF11, SLC7A6OS, NUP58, FTMT, GTPBP10, SULT2B1, ZNF462, FAM171B, LEKR1, KIF3A, CGA, STMN4, SLC20A1, IDH2, GNAT3, LINGO2, CDH7, ARGLU1, YEATS2, TTC13, LDAF1, PIK3R1, PRIMPOL, ATL1, PNMA3, ANKMY2, CCDC9B, LGALSL, MUC13, BAALC, RETNLB, TM2D1, TRPS1, PAX8, CDV3, GATA4, GCLM, ADH5, SIAH1, PRR16, TMPO, SULF1, TIMP3, TDRD5, GRIA3, ZRANB2, PRMT6, CEBPZ, FHIT, SLITRK5, PIGN, MED13L, PTPRE, MPV17L, FTH1, LMO4, IRX2, CACNG5, PCDH7, CDK20, NOL10, TET2, SNX2, H2AC1, TAX1BP1, TLL1, CXXC4, GTF2H5, MTCH1, FAT3, UCN3, CORIN, ZNF485, MEOX2, TMTC2, TMX4, NRXN1, TMEM215, DPP10, PACRGL, RMI1, SPTB, ARAP2, KCNV1, FSCB, RNASE3, PNMA5, FBXO11, NUGGC, ADGRL2, PCSK6, AOAH, NKD1, COA6, PTPRB, BTG3, BTG1, IRX3, CD36, DDIT4, LAX1, CSMD3, PGF, TXNRD1, KIF20B, PYHIN1, ELAC2, IL19, IPMK, TRAM1, PCSK2, LRFN5, DLGAP1, NCAM1, RNF144A, NCR1, CLUL1, NFKB1, CCDC69, NARS1, SLC52A3, TCERG1L, TPGS2, PRMT8, SIPA1L2, COL9A3, IRAG1, GABRA5, ATXN7L1, NPAS1, BNC2, CASP9, MAP3K20, PXDN, ZNF582, ARL6IP6, CSMD1, RAB31, CCDC80, NLRP7, RNF128, NETO1, MVB12B, NXPE4, ATF7, ALS2, RAD51AP2, PRMT3, TMEM161B, IBSP, KCNQ2, PTPN21, KIAA0825, OTX2, AURKC, SEPTIN9, SAV1, MATN1, LRMDA, BDNF, STEAP1, MFSD2A, IGSF9B, PLAAT2, TOM1L1, PRLR, TMUB2, HPGD, ZNF827, C1D, USP3, SEC16B, SIM1, RTN4IP1, ANKRD50, KRTAP5-1, STK39, AASDH, TRAPPC2L, GRIN2A, PPP3CA, MYOF, SLC1A4, DET1, KIAA0513, NUDT4, RNF7, ROBO2, METTL22, THUMPD3, CST7, EPG5, SLC47A1, FOXRED2, KLF12, KDM5B, XXYLT1, SLC14A1, ANKFN1, FAM181B, RASAL2, APCDD1, GPC5, RBFOX1, USH2A, ELMO1, CEMIP2, OR5H6, MARCHF5, SEMG2, MRPS22, JCAD, ARHGEF3, ETAA1, IGSF1, L3MBTL3, TOX2, PTPRR, ARHGEF16, EID3, CXCL11, STEAP2, RAPGEF1, RPS6KC1, SACK1E, NEK6, GARIN6, PEX26, FMR1NB, ANKEF1, CLEC2L, ALX4, WFS1, TNFSF11, COX6B1, KLK4, SLAIN1, RPL31, TSPAN18, PAK5, CA8, SLC22A13, CC2D2A, USP47, USP29, PREX1, TRIM35, AGTPBP1, ZNF7, CBLN2, IRX4, GDF10, MED27, EPB41L3, GAS6, KRT71, ASXL1, CRHR2, SP140L, TRIM61, C6orf120, ARK2N, KCNJ1, POP1, MGAT5, DAB2, AFTPH, GALNT17, HSD17B4, ZBTB40, THEMIS, PAX3, PDLIM5, ANK3, ADRB2, HECTD2, PPIP5K1, PDILT, GLRX5, CEP78, SP100, RPS24, SCAF4, RUNX1, RPL10L, ODF1, ADAMTS9, TERF1, RPUSD2, QTMAN, TBXT, MAD2L1, NPSR1, ADAT2, EXD1, TAL1, MACROH2A1, PTPRZ1, NTRK2, PTPN7, NALCN, DUSP4, STN1, ZIC1, SH3BP4, PMEPA1, SRARP, SOX9, DOK5, NECAB1, RASGRF1, TMEM244, LRRTM3, PTPRG, TNP1, MLF1, COX4I1, SCLY, RASSF10, HABP4, ARSB, ZNF483, CLSTN2, ELAVL2, TAS2R38, COX6C, CHODL, LYSMD3, CDK5RAP2, CDIN1, MORC1, LAMP5, DNMT3A, PLEKHF2, DNAJC11, OR1N2, ZFP36L2, PLCD1, NEBL, PLD1, NFIB, APOOL, ERCC3, PRAME, STXBP6, EFNA3, RLBP1, PNMA2, LCA5, PLIN3, ABCC3, BNIP3L, TRPC4, SLCO5A1, GPR150, GRB10, FOXA2, TMEM200A, SPTBN5, GSC, RAP1GDS1, RUFY1, MTPAP, NSG2, RPL34, KCNE4, LRRK2, ASH1L, CEP112, PCDH18, MAP10, GRXCR1, POP5, LEPR, GRIP1, ROR2, RBBP8, ERMP1, CNOT4, UMOD, UTS2B, ADARB2, DMAC1, JPH2, LRTM1, NCDN, UBC, AGPAT5, FAM204A, NMD3, CXCR6, FYN, CDKN3, ID3, C1QTNF6, SPMIP3, SSPN, SULT1C2, SPAM1, TNS1, CCDC146, CHST2, OR5H2, MTNR1A, ALPP, STK17A, NRSN1, ENPP6, TTYH2, ISM2, DIRAS2, GSDMC, SEL1L, RPL17, IL21R, LIG4, ITGB7, ZSWIM2, EGFLAM, MED10, FAM216B, MINDY3, ZFC3H1, SCYL2, SALL1, CTTN, GBX2, ART3, PPARA, SETBP1, KLF3, ZNF302, FMN1, SYPL1, DCLK1, ATF7IP2, PRICKLE2, SRRM4, ANO5, GSE1, ESPNL, DHRS2, GOLPH3, KIRREL3, TCF4, ZDHHC2, CLIP2, LYZL2, GLCCI1, FAM194C, EHD3, ZNHIT6, DOK6, H6PD, GNG10, NPFF, SLC23A2, WNT5A, MYOD1, DLC1, TSPAN9, GJA10, KATNAL1, GALNT8, TENM2, ZNF573, SLC4A3, PLPPR5, ADGRG6, KIF4B, DYNLT2B, TM4SF4, ZIC5, SLC25A1, SPIC, SLC8A1, LTN1, GLT1D1, ZWINT, STRC, OTOL1, MSR1, GOT1, RPL37A, GAN, STRN, RTP4, DBX1, ATP6V1C2, FHIP2A, PCP4, TMEM53, DMD, NOBOX, FAM91A1, ZIC2, MECOM, SEMA5A, TMX3, SLITRK6, NOL4L, U2AF1, KCTD12, INMT, LELP1, RREB1, PLSCR5, CCDC90B, DDX11, DTWD2, TMEM92, SLC24A5, PHACTR3, CCDC170, CEP44, TEX29, SPSB1, CHST10, TP53I11, PLEKHG1, SDK1, KCTD15, OLIG2, FSTL1, ZNF706, FGL1, DSC2, NAT2, TBX22, KRTAP22-1, OSR1, RPAP1, SUPT3H, ADAMTS18, SMAD7, KCNK9, UBE2F, ZNF254, SPACA1, KCNAB2, ANP32B, NTF3, FRMD4A, CTNNA3, RELCH, GGH, FBXO10, CISD2, IL4, PSMG1, C2orf69, WARS2, KCNIP4, FBXW7, PCK1, EPHA7, C1GALT1, CD109, NAMPT, GBA1, AQP4, FOSL2, PLPPR4, TSN, CDH8, NEK10, ADGRL3

Column: 1471-2148-10-264.nxml--Candidate
Caption: (rs12619285) displayed a significant correlation (p = 5.8 × 10-8) with helminth diversity (Table **4**)  SNPs that correlate with helminth diversity in asthma/allergy genesIL4KCNS3CTLA4DPP10TLR4PTGER2GATA3PHF11IL10NPSR1ADRB2IKZF2
Genes (18): PDZRN3, ITGAM, SLC39A8, KATNAL1, GRIP1, GIMAP7, DPP6, CHL1, CD200R1L, PDHA2, RYR1, STIM2, IRAK1BP1, BTG3, DPYSL2, PRMT3, ZBTB14, CSMD1

Column: 1471-2148-10-264.nxml--Gene
Genes (12): IL10, KCNS3, TLR4, GATA3, DPP10, IL4, NPSR1, CTLA4, IKZF2, ADRB2, PTGER2, PHF11

Column: 1471-2148-10-264-S2.XLS-Sheet1-Table_S2
Caption: [11] and population history, migratory events and genetic drift have affected human genetic variability [1**2**]  Additional file 2Table S2. Genes in the ImmPort list that display at least one SNP significantly associated with helminth diversity. For each gene the SNP showing the strongest correlation is reported. SNPs are ranked according to the value of τ  Click here for file
Genes (240): TOX, RHBG, IFT74, AGTR1, IL38, DOCK1, CAMK2D, DOCK3, MEIS1, PACSIN2, CLSTN2, USH2A, RICTOR, CNTNAP5, ERAP1, POSTN, IFT122, MGST3, NEK11, NRXN1, DPT, ITGB8, TAFA4, CNTNAP2, ITGBL1, SLIT2, LOXL2, ITGAV, IL10, PXDN, IGF1R, EDA, IL2RB, EDAR, STEAP2, C1QTNF7, LAMA2, NTF3, HIVEP3, SULF1, CSF1R, PPFIBP1, ITGAX, PTGR1, PRLR, LIMS1, TACR1, GHR, SOCS2, CTSH, CD2AP, DCC, CDH11, SEMA3A, NCAM1, IL1RAPL1, CDH23, IL1B, DEFB125, BMPR1B, RIN2, MAP3K20, UNC13C, CD86, IGSF1, DSPP, MRTFA, CD36, NR3C1, TNFRSF11A, CD274, COL5A3, DLC1, CTNNA2, FREM1, YWHAQ, SIGLEC5, PPIC, HTATIP2, IL17RD, VLDLR, CIITA, CASP4, NID1, EDIL3, DGKI, SCARB1, CRTAC1, CNTN5, A1CF, THBS2, PSMA6, C3, HIP1, IL19, STK38L, LY75, COL5A1, MYOM3, ITGAM, TNFRSF10D, CUX1, MAGI1, MAPK13, BABAM2, FYN, PTK2B, LEPR, MICU1, DSC3, NELL1, LILRB3, RELA, ITGA9, PDGFD, ADAM9, ADAM22, LRP2, ROBO1, PDGFRB, LY86, TGFBR3, BCL2L14, PFKP, BCL11B, IFT57, SYK, GMDS, NPHP4, EBF2, IFNG, KIR2DL3, HSPG2, SCD5, ALK, GNE, CD28, TAL1, DOCK4, TNFSF11, RIMS1, DOCK2, PXN, NRCAM, CDH13, DGKB, BMP6, ITGAL, DNM2, LRP1B, LPP, HABP2, COL24A1, KIAA0319L, CDH15, TYRO3, FAF1, CDH4, CLTCL1, SLC4A1, PODXL, RIMS2, ADAM17, PLA2G2D, CPLX2, CTNNA3, FLI1, FARP1, NCOA6, TCF7L2, CTNND2, SEMA6A, COTL1, HIPK2, BST1, SPAM1, NEIL2, CDH8, CD226, ZBP1, LILRA6, SNAP25, OPCML, TAFA1, TIAM1, SEMA5A, XKR4, CAMK2A, CTNND1, ADAM15, RPS6KA2, PRKG1, ITGA8, NLGN1, ADAM10, UNC5C, GDF10, ERCC3, SSPN, PLA2G4A, PLA2G4B, PAX3, LSAMP, OXSR1, SORT1, HDAC9, RELN, TNIK, TNFAIP8, EZR, PCDH15, IL17RE, CSF2RB, LAMA3, NRP1, BTBD9, APP, DNM3, DGKE, CNTN6, EXOC4, UMOD, ADRA1B, RAPGEF4, BCL11A, CASP3, YWHAG, PRKCE, NEGR1, HIVEP2, DSCAM, CADPS, MAP4K5, ADAMTS5, TARBP1, CNTN4, CBFA2T3, PLEKHH2, IL4, DAPK1
